Paper: PMC7693775
Source: Rummagene, which extracts columns of genes from supplementary tables. Genes are given as human symbols even where the study used another organism, and not in the table's order.

Column: cancers-12-03138.nxml--Gene
Caption: real-time PCR were performed as previously described [23]. Oligonucleotide primer sequences are indicated in **Table 1**  Primer sequences used for RT-qPCRAGTR1SSTR2UBCALG9HPRT1GAPDH
Genes (6): ALG9, SSTR2, HPRT1, AGTR1, GAPDH, UBC
